Paper: PMC12008307
Source: Rummagene, which extracts columns of genes from supplementary tables. Genes are given as human symbols even where the study used another organism, and not in the table's order.

Column: 41598_2025_Article_96633.nxml-Table_1-Objectives; 41598_2025_96633_MOESM1_ESM.docx-1-Objectives
Genes (5): ATP5PF F9 F8 F7 F5
